Paper: PMC11947668
Source: Rummagene, which extracts columns of genes from supplementary tables. Genes are given as human symbols even where the study used another organism, and not in the table's order.

Column: fimmu-16-1556121.nxml-Table_1-Gene
Genes (13): DNMT3A FLT3 IDH1 IDH2 KIT LY75 MTHFD1 NPM1 NRAS PTK2B RPS4Y1 RUNX1 ZFY

Column: DataSheet1.docx-0-Gene
Genes (8): ASXL1 DNMT3A FLT3 IDH1 IDH2 KIT NPM1 NRAS

Column: DataSheet1.docx-1-5_Gene
Genes (5): CBFB KMT2A NUP98 PML RUNX1

Column: DataSheet1.docx-1-3_Gene
Genes (5): MLLT3 MYH11 NSD1 RARA RUNX1T1
